Source: Rummagene, which extracts columns of genes from supplementary tables. Genes are given as human symbols even where the study used another organism, and not in the table's order.

Genes (6): VEGFA, FGFR2, TGFB1, IL6, GHRHR, TNF
Column: pone.0065313.s002.xls-Sheet1-Table_S2_Association_between_polymorphisms_in_growth-factor_cytokine_pathway_genes_and_MD_in_Norwegian_women_n_301; pone.0065313.s001.xlsx-Sheet1-Table_S1_Association_between_polymorphisms_in_growth-factor_cytokine_pathway_genes_and_MD_by_menopausal_status_in_Norwegian_women
Caption: polymorphisms in VEGF, GHRHR, IGFBP1, IGFBP3, FGFR2, and TGFB1 and MD (Table 2 and **Table S2**)  Association between polymorphisms in growth-factor/cytokine pathway genes and MD in Norwegian women (n = 301). (XLS)  Click here for additional data file

Paper: PMC3676419
